Paper: PMC7730847
Source: Rummagene, which extracts columns of genes from supplementary tables. Genes are given as human symbols even where the study used another organism, and not in the table's order.

Column: ijms-21-09058.nxml--LINC_Protein
Caption: central role for male reproduction. Localization and functions of involved proteins are summarized in **Table 1**  Overview on localization and function of LINC complex proteins present in adult male germ cellsSUN1SUN1ŋSUN2SUN3SUN4SUN5KASH1KASH3KASH5
Genes (8): SYNE3, SUN1, SUN3, SUN2, SPAG4, KASH5, SUN5, SYNE1
